Paper: PMC5146671
Gene lists read by software from the paper's tables and supplementary files (Rummagene). Names were converted to human gene symbols, whatever the organism studied; row order is not kept.

Column: srep38694.nxml--Gene
Caption: NTCP, OATP1B1, OATP1B3, and β-ACTIN were synthesized according to the primer sequences listed in **Table 2**  Primer sequences for qRT-PCR analysisβ-ACTINCYP7A1CYP8B1CYP27A1FXRCARPXRBSEPMRP2MRP3MRP4MDR1MDR3NTCPOATP1B1OATP1B3
Genes (12): CYP27A1, NR1I2, ABCB11, NR1H4, CYP7A1, SLCO1B3, SLCO1B1, ABCB4, ABCC3, ABCC4, SLC10A1, CYP8B1
